Paper: PMC7112471
Gene lists read by software from the paper's tables and supplementary files (Rummagene). Names were converted to human gene symbols, whatever the organism studied; row order is not kept.

Column: v1.xml-Table_2-Unnamed_0
Genes (9): PTPRC CCL5 CD2 CD8A LCK CXCL9 CD27 CXCL11 CXCR3
